Paper: PMC11338954
Source: Rummagene, which extracts columns of genes from supplementary tables. Genes are given as human symbols even where the study used another organism, and not in the table's order.

Column: mmc4.xlsx-Table_S4_MCP_fixed-Gene_Name
Genes (492): AAK1, AASDHPPT, ABI2, ABLIM1, ABRAXAS1, ACIN1, ADD2, AEBP2, AFDN, AGFG1, AHNAK, AJUBA, AKAP11, AMOTL1, AMOTL2, ANK2, ANKRD11, ANKRD17, APBA2, APC, API5, APTX, ARFGEF2, ARHGAP21, ARHGEF10, ARHGEF11, ARHGEF17, ARHGEF40, ARIH2, ATP2B1, ATR, ATRIP, AXIN2, BABAM1, BAG3, BAIAP2, BARD1, BAZ1A, BCLAF1, BIRC6, BLM, BRCA1, BRD2, BRD4, BRIP1, BTAF1, BUD13, C5orf24, CALD1, CAST, CBX2, CBX3, CCAR2, CCDC120, CCDC6, CCDC82, CCDC86, CCDC88A, CCDC97, CCNE1, CCNE2, CDC42BPB, CDK1, CENPT, CEP131, CERT1, CHAF1A, CHD7, CHD8, CHEK1, CHMP1A, CHTF18, CIAPIN1, CLASP1, CLASP2, CLINT1, CLIP1, CLSPN, CMTR1, CNOT12, COBL, COBLL1, CPEB1, CPSF1, CPSF7, CRMP1, CRY1, CRYBG3, CSNK2A2, CSTF2, CTNND1, CTTNBP2NL, CUL4A, DAAM1, DAB2, DAP, DCK, DCLRE1A, DCP1A, DCUN1D4, DDX46, DENND4A, DENND4C, DHX16, DHX9, DLG5, DNAJB2, DOCK6, DPYSL2, DPYSL3, DST, DTD1, DTL, DTX3L, DUSP12, DUSP14, DVL1, EDC3, EEF1A1, EFR3A, EHMT2, EIF3A, EIF3B, EIF3K, EIF4B, EIF4EBP2, EIF4ENIF1, EIF5, ELK1, ELOA, ENAH, EPB41, EPB41L3, EPRS1, EPS8, EVI5, EXO1, EYA3, EZHIP, FAM117B, FAM53C, FANCD2, FANCI, FBXO42, FHL2, FIP1L1, FIRRM, FKBP4, FNBP1L, FNDC3A, FOXK1, FRMD6, FUNDC2, GATAD2B, GBF1, GEMIN6, GGCX, GIGYF2, GOLGA3, GPATCH8, GPRIN1, GRIP1, GTF2F1, H2BC21, HACD3, HBS1L, HDAC1, HDAC2, HEATR6, HERC1, HEXIM2, HIRIP3, HMGA1, HMGA2, HNRNPA3, HNRNPD, HNRNPF, HNRNPH3, HPS5, HSF1, HTATSF1, HUWE1, ING2, ING5, IRS1, ITPRID2, ITSN2, IWS1, JPT1, JUN, KANSL2, KANSL3, KARS1, KAT14, KAT7, KATNB1, KBTBD11, KCTD3, KDM1B, KIAA0930, KIAA1143, KIAA1217, KIF13A, KLC1, KMT2D, KPNA5, LARP1, LARP7, LBR, LIMA1, LIN54, LMNA, LMNB1, LMNB2, LOC102724594, LPIN1, LRRC42, LRRFIP1, LRRFIP2, LSM14A, LUC7L3, LUZP1, LZTS3, MAF1, MAGED1, MAGED2, MAGI1, MAP1B, MAP1S, MAP3K2, MAP3K20, MAP3K7, MAP4, MAP4K4, MAP7D1, MATR3, MAVS, MAX, MBD3, MBOAT2, MCM2, MCM6, MCM9, MDC1, MED13L, MED24, MFF, MICALL1, MIEF1, MIER1, MLH1, MPG, MPRIP, MRE11, MRGBP, MSL3, MTCL1, MTMR14, MYH9, NAA10, NASP, NAV3, NBN, NCAPD2, NCAPH2, NCOR2, NEDD4, NET1, NF2, NHSL1, NOSIP, NSD2, NSFL1C, NSMCE3, NSMCE4A, NSUN5, NUCKS1, NUDT5, NUFIP2, OGFR, OSBPL10, OSBPL11, OTUD5, PAG1, PAK2, PAK4, PALB2, PALLD, PARD3, PCIF1, PCM1, PCNP, PDLIM4, PDZD8, PEAK1, PHC3, PHF14, PHLDB1, PHLDB2, PHRF1, PI4KA, PIAS2, PITPNB, PKD2, PKP2, PLCB3, PLEC, PLEKHA2, PLEKHA7, PLEKHG2, PLEKHG3, PML, PMS2, PNISR, PNN, POLE, POLR1A, POP1, PPFIA3, PPIG, PPM1F, PPM1G, PPP1R12A, PPP1R13L, PPP1R18, PRDM2, PRKAA1, PRPF3, PRPF38B, PSG8, PSIP1, PSMA3, PSMD3, PSMD4, PSME3IP1, PTPN11, PTPN2, PUS1, PUS7, QSER1, RAB11FIP1, RAB21, RACGAP1, RAD18, RAD51AP1, RAD52, RAI14, RALGAPB, RALY, RAPH1, RASAL2, RBM14, RBM15, RBM25, RBM34, RBMX, RECQL, RECQL5, RELL1, REPS1, RFTN1, RFWD3, RFX7, RGS14, RICTOR, RIF1, RIPOR1, RNF13, RNF168, RNF20, RPLP0, RPTOR, RREB1, SACK1D, SAMD4A, SART3, SCAF1, SCAF11, SCRIB, SCYL1, SEC16A, SENP6, SERBP1, SET, SETX, SF3B1, SGTA, SHROOM2, SIPA1L1, SIRT6, SLC35F6, SLC39A10, SLF2, SLX4, SLX4IP, SMARCC1, SMC1A, SMC3, SMG1, SMG5, SMG9, SNAPC3, SNRPA, SNW1, SOS1, SP100, SP2, SPAG9, SPTBN1, SQSTM1, SRRM1, SRRM2, SRSF10, SRSF11, STK10, STX7, SUGP1, TAF15, TANC1, TARDBP, TBC1D4, TBC1D5, TBKBP1, TCEA1, TCOF1, TENT4A, TERF2, TERF2IP, TFE3, THRAP3, TICRR, TJP2, TLK2, TMPO, TNS1, TNS3, TOB2, TOM1, TOPBP1, TP53BP1, TRAF2, TRIM56, TRIP12, TRMT2A, TSC1, TSC2, TSC22D2, TSC22D4, U2SURP, UBE3A, UBE4B, UBQLN1, UBR4, UBR5, UBXN7, UFL1, UIMC1, UNG, UNK, UPF1, USP32, USP33, UTP14A, VASP, VCPIP1, VPS13D, WAPL, WASHC2A, WDHD1, WDR13, WDR77, XRCC2, XRN2, YAP1, YBX2, YEATS2, YLPM1, YTHDC1, ZBTB14, ZBTB21, ZC3H13, ZC3H14, ZC3H18, ZDHHC5, ZDHHC8, ZFAND5, ZNF239, ZNF281, ZNF516, ZNF608, ZRANB2, ZSWIM8

Column: mmc5.xlsx-Group2-Gene_Name
Genes (39): BRIP1, CHD8, DHX9, DTL, ELOA, EXO1, EYA3, FANCD2, FANCI, HMGA1, HSF1, HTATSF1, MAP3K20, MCM9, MDC1, MRE11, NBN, NCAPD2, NSD2, NSMCE4A, PML, PMS2, PPM1G, PRKAA1, RAD18, RECQL5, RICTOR, RNF20, RPTOR, SLX4, SLX4IP, SMC1A, TCOF1, TERF2IP, TP53BP1, UBR5, UBXN7, UIMC1, XRCC2

Column: mmc6.xlsx-Group3-Gene_Name
Genes (60): AASDHPPT, ACIN1, AHNAK, ARIH2, CAST, CCDC82, CIAPIN1, CLASP1, CLIP1, CMTR1, CRYBG3, DPYSL2, EIF3K, GEMIN6, GPATCH8, GTF2F1, HDAC2, HEATR6, JPT1, KANSL3, KBTBD11, LMNB2, LOC102724594, LRRC42, LRRFIP2, LUZP1, MAGED2, MAP4K4, MBD3, MPRIP, MTCL1, NCOR2, NHSL1, PHF14, PIAS2, PLEKHG3, PNISR, PPP1R18, PSMD4, PSME3IP1, PUS1, RAB11FIP1, RAB21, RACGAP1, RALY, RBM34, SCAF1, SLC39A10, STK10, SUGP1, TBC1D4, THRAP3, TNS1, UBE3A, UBE4B, UBQLN1, UTP14A, WDR13, ZC3H14, ZNF281

Column: mmc7.xlsx-Table_S7-Gene
Genes (130): AATF, ADNP, AHNAK, ANKLE2, ANLN, ARID4B, ASXL2, BLM, BMS1, C19orf47, CALD1, CAMSAP2, CBX2, CCDC50, CCDC6, CENPC, CEP170, CKAP2L, CKAP4, CLASP2, CLIP1, DBNL, DEK, DNTTIP2, DPH2, DST, DYNC1LI1, E2F7, EDC4, EHBP1, EHMT2, EIF4ENIF1, ELOA, FHL3, FNIP1, GATAD2A, GATAD2B, GPATCH4, H1-2, H1-4, H3-3A, H3C15, HCFC1, HMGA1, INO80E, KIAA1217, KLC2, LARP1, LASP1, LRCH1, MAGEB2, MAP2K1, MAP4, MAP7D1, MCM4, MEF2D, MGA, MISP, MKI67, MTA1, MYBBP1A, MYBL2, MYLK, NAA30, NCOR2, NOLC1, NOP2, NPAT, NPM1, NUCLEOLIN, NUDT5, NUMA1, NUP107, PABIR1, PALLD, PBK, PDPK1, PDS5A, PES1, PHC1, PKN1, PLEKHA7, PNN, POLA2, POLDIP3, PPP1R13L, PPP1R18, PRKDC, PTPN1, RAB3IP, RBM27, RIF1, RIPK2, RPTOR, RRAGC, RRBP1, RRM2, RSBN1, RSL1D1, RTF1, SEC61B, SIPA1L1, SLAIN2, SMTN, SON, SPART, SPG21, SRA1, TACC1, TARDBP, TBCC, TCOF1, TMEM245, TOM1, TOPBP1, TP53BP1, TPD52, TPX2, TRIM56, TRIP10, TUT1, UBAP2, UBAP2L, UIMC1, UNG, WASHC2A, WDR43, ZC3H4, ZMYND8, ZNF644

Column: mmc8.xlsx-Table_S8-Gene
Genes (175): AATF, ADD1, ADNP, AHNAK, AHNAK2, ANKLE2, ANLN, ARID4B, ASXL2, BAZ2A, BLM, BMS1, BOD1L1, C19orf47, CALD1, CAMSAP2, CBX2, CCDC50, CCDC6, CDCA5, CENPC, CEP170, CHAF1A, CHAMP1, CHML, CKAP2L, CKAP4, CLASP2, CLIP1, DBNL, DCAF1, DEK, DNTTIP2, DPH2, DST, DYNC1LI1, E2F7, ECT2, EDC4, EHBP1, EHMT2, EIF4ENIF1, EIF4G1, ELOA, FHL3, FIP1L1, FLNC, FNIP1, GATAD2A, GATAD2B, GIGYF2, GPATCH4, H1-2, H1-4, H3-3A, H3C15, HCFC1, HIRIP3, HMGA1, INCENP, INO80E, KIAA1217, KIAA1671, KLC2, LARP1, LASP1, LMNA, LRCH1, LUZP1, MAGEB2, MAP1B, MAP2K1, MAP4, MAP7D1, MCM4, MECP2, MEF2D, MGA, MICAL3, MIS18BP1, MISP, MKI67, MTA1, MYBBP1A, MYBL2, MYLK, NAA30, NCOR2, NIFK, NOLC1, NOP2, NPAT, NPM1, NUCLEOLIN, NUDT5, NUMA1, NUP107, NUP153, NUP214, NUP98, PABIR1, PALLD, PBK, PDPK1, PDS5A, PES1, PHC1, PKN1, PLEKHA7, PNISR, PNN, POLA2, POLDIP3, POLR1G, PPP1R13L, PPP1R18, PRKDC, PRRC2A, PRRC2C, PTPN1, RAB3IP, RAD51AP1, RANBP2, RBM27, RIF1, RIPK2, RPA1, RPTOR, RRAGC, RRBP1, RRM2, RSBN1, RSL1D1, RTF1, SEC16A, SEC61B, SIPA1L1, SLAIN2, SMTN, SNIP1, SON, SPAG9, SPART, SPEG, SPG21, SRA1, SRRM2, TACC1, TARDBP, TASOR2, TBCC, TCF20, TCOF1, TMEM245, TOM1, TOPBP1, TP53BP1, TPD52, TPR, TPX2, TRIM56, TRIP10, TUT1, UBAP2, UBAP2L, UIMC1, UNG, WASHC2A, WDR43, WIZ, ZC3H4, ZFP36L1, ZMYND8, ZNF644, ZYX

Column: mmc9.xlsx-Plasmid_Constructs-Protein
Genes (28): AASDHPPT, ARIH2, CCDC82, CMTR1, DHX9, DPYSL2, DTL, GEMIN6, HMGA1, HTATSF1, LRRC42, LUZP1, MAGED2, NASP, NCAPD2, PNISR, PPM1G, PSME3IP1, PUS1, SCAF1, SUGP1, TERF2IP, UBQLN1, UBXN7, UNG, WDHD1, XRCC1, ZNF516
